Source: Rummagene, which extracts columns of genes from supplementary tables. Genes are given as human symbols even where the study used another organism, and not in the table's order.

Genes (46): RHO, NMNAT1, RPGRIP1, BEST1, PRPF8, BBS10, SNRNP200, RDH5, CNGB3, RPGR, RP2, LCA5, OCA2, CNGB1, ADGRV1, RPE65, BBS1, PEX1, TULP1, NYX, IMPDH1, CFAP418, ABCA4, BBS2, CYP4V2, MFRP, CHM, TMEM67, MERTK, BBS7, IQCB1, OPN1LW, CEP290, SPATA7, NRL, CRB1, USH1C, EYS, PDE6A, RS1, RDH12, USH2A, PROM1, ALMS1, PRPH2, FAM161A
Column: NIHMS639026-supplement-Supplementary_Material_-_Table_S7_Excel.xls-GEDi_Diagnoses-Unnamed_4
Caption: samples from 192 probands with diagnoses of isolated or syndromic IRD, albinism or microphthalmos (**Table S7**)

Genes (133): CRX, PEX6, CC2D2A, CYP4V2, OAT, OPTN, BBS5, BBS1, SAG, RPGRIP1L, NYX, RHO, MYOC, RPE65, ABCC6, CEP290, IMPDH1, TYR, OCA2, LRP5, CLN6, USH1G, USH2A, FBLN5, FAM161A, NDP, LCA5, CDHR1, PDE6B, PRPF6, CACNA1F, CERKL, TTC8, CNGA3, CDH3, SLC45A2, RLBP1, WHRN, PDE6A, VPS13B, WFS1, TMEM231, COL2A1, TRPM1, IQCB1, KIF11, RAB28, TULP1, C3, MERTK, MTTP, OPA1, RD3, PEX10, NPHP1, RP9, RP1, PHYH, PDE6C, MKKS, RPGR, EYS, WDR19, CRB1, ADAM9, BBS2, OPN1LW, PDE6H, PAX6, ADGRV1, GPR179, CLN3, MFN2, PROM1, CHM, RBP3, AIPL1, LTBP2, USH1C, PAX2, CLN5, SPATA7, PRPH2, MYO7A, GUCY2D, PANK2, OTX2, GUCA1A, PRPF31, BBS4, SNRNP200, OFD1, BEST1, TYRP1, RPGRIP1, KCNV2, RS1, OPN1MW, SLC24A1, GPR143, MAK, RDH12, CNGB3, NPHP4, NMNAT1, MKS1, GRM6, SDCCAG8, FOXC1, BBS9, TPP1, RDH5, CFB, PPT1, PRPF3, RGR, NPHP3, INVS, PITX2, JAG1, OPN1SW, CDH23, CFH, PEX1, INPP5E, C2, TMEM237, PCDH15, PEX7, ABCA4, IMPG2, GNAT1, CIB2
Column: NIHMS639026-supplement-Supplementary_Material_-_Table_S4_Excel.xls-Missed_by_WES-Unnamed_2
Caption: fall in regions that are not covered in the Agilent V4+UTR WES capture set (**Table S4**)

Paper: PMC4572572
